Gene lists read by software from the paper's tables and supplementary files (Rummagene). Names were converted to human gene symbols, whatever the organism studied; row order is not kept.

Genes (25): OSM CKAP4 PLAUR LAT ANGPT1 IL6 MMP1 CCL7 IL1RN CSF1 BACH1 SKAP2 TGFA PDGFB HCLS1 TNFSF11 PPP1R9B SAMD9L EIF4G1 LSP1 EGF LRRN1 NBN CST7 PRDX5
Column: 12931_2025_Article_3331.nxml-Table_5-Cytokine

Genes (25): SAMD9L ANGPT1 OSM PLAUR HCLS1 MMP1 IL6 CCL7 SERPINB8 TNFSF11 NCF2 TGFA LSP1 IL1RN CSF1 LRRN1 PPP1R9B EIF4G1 NBN PRDX5 CST7 LAT TIMP3 EGF PDGFB
Column: 12931_2025_Article_3331.nxml-Table_6-Cytokine

Genes (11): CCL13 IL5RA PON3 PNLIPRP2 IL10RA IFNLR1 FST SLAMF7 FCAR CCL26 DAPP1
Column: 12931_2025_Article_3331.nxml-Table_9-Protein

Paper: PMC12400547
